Paper: PMC13812597
Source: Rummagene, which extracts columns of genes from supplementary tables. Genes are given as human symbols even where the study used another organism, and not in the table's order.

Column: mmc1.pdf-21-Unnamed_0
Genes (18): ADIPOQ, ART3, CA14, CCL28, CCN3, CDCP1, CDH3, ENPP5, GDF15, IGFBP3, KIT, NPPC, OMG, PTGDS, RELT, SEZ6L, SPINK6, TNF

Column: mmc1.pdf-23-Unnamed_0
Genes (25): ACHE, ADAM12, BGLAP, BST2, CCL7, CD300C, CLC, COL9A1, CXCL10, CXCL16, DPP4, EDA2R, EGFR, ELAVL4, GCHFR, HPGDS, IFNGR1, IGDCC4, IGFBP6, KCNH2, MRC1, OCLN, OSMR, RGMA, VWA1

Column: mmc1.pdf-25-Unnamed_0
Genes (7): NCR3LG1, NELL1, PHLDB1, SBSN, SLITRK1, THBS2, TMSB10

Column: mmc1.pdf-26-Protein
Genes (27): ADIPOQ, ART3, BST2, CA14, CCL7, CCN3, CDH3, CLC, CLEC5A, CLEC6A, CRHBP, EGFR, ENPP5, GDF15, IFNGR1, IGFBP3, IGFBPL1, KIT, MMP3, NELL1, NPPC, OMG, PTGDS, SEZ6L, SPINK6, TGFA, VWA1

Column: mmc1.pdf-85-Unnamed_1
Genes (20): ADIPOQ, BST2, CCL7, CCN3, CDH3, CLC, CLEC5A, CLEC6A, CRHBP, EGFR, GDF15, IFNGR1, IGFBP3, IGFBPL1, NPPC, OMG, PTGDS, SEZ6L, TGFA, VWA1

Column: mmc1.pdf-86-Unnamed_1
Genes (13): CA14, EGFR, GDF15, IFNGR1, IGFBP3, IGFBPL1, KIT, NPPC, OMG, PTGDS, SPINK6, TGFA, VWA1
